Paper: PMC7817192
Source: Rummagene, which extracts columns of genes from supplementary tables. Genes are given as human symbols even where the study used another organism, and not in the table's order.

Column: pnas.2018457118.sd05.xlsx-Tabelle1-Unnamed_1
Genes (121): ABCB1, ADRB2, AKT1, AKT2, AKT3, ATP2B1, BCL6, CALB1, CCNC, CCND1, CCNE1, CD200, CD40, CD40LG, CDC34, CDK2, CDKAL1, CDKN1A, CDKN1B, CDKN2D, CLEC16A, CLPTM1L, CTLA4, CYP3A5, EPHB4, ETS1, FGF23, G6PD, GADD45A, HIF1A, HLA-DQA1, HRAS, HSD17B2, IFI44L, IFNAR2, IFNGR1, IFNGR2, IGFBP3, IGSF9B, IRF5, IRF8, ISG15, ITGAM, JAK1, KLF4, KRAS, LGALS9, MAPK1, MAPK12, MAPK13, MAPK14, MAPK3, MAPK7, MAPK8, MAPK9, MED1, MED9, MX2, MXD1, MYC, MYO9B, NFATC2, NFKB1, NFKB2, NINJ1, NOD2, NRIP1, OAS1, OAS2, OAS3, PIK3C2A, PIK3C2B, PIK3C3, PIK3CA, PIK3CB, PIK3CD, PIK3CG, PIK3R1, PIK3R3, PIK3R5, PLCB1, PLCB2, PLCB3, PLCD1, PLCD4, PLCE1, PLCG1, PPARD, PRDM1, PRKCA, PRKCB, PRKCD, PRKCE, PRKCH, PRKCQ, PTGER4, RASGRP1, RELB, RSAD2, RXRA, RXRB, S100A4, S100A6, SATB1, SLC2A4, SLC37A2, SP1, SP3, STAT1, STAT2, STEAP4, STS, SULT1C2, TIMP2, TLR2, TNFAIP3, TPM1, TRAK1, TYK2, VDR, ZNF257

Column: pnas.2018457118.sd05.xlsx-Tabelle1-Unnamed_2
Genes (5): IRF8, JAK1, PIK3CG, PTGER4, VDR

Column: pnas.2018457118.sd05.xlsx-Tabelle1-Unnamed_3
Genes (119): ABCB1, ADRB2, AKT1, AKT2, AKT3, ATP2B1, BCL6, CALB1, CCNC, CCND1, CCNE1, CD40, CD40LG, CDC34, CDK2, CDKAL1, CDKN1A, CDKN1B, CDKN2C, CDKN2D, CLEC16A, CLPTM1L, CYP3A5, EPHB4, ETS1, FGF23, G6PD, GADD45A, HIF1A, HLA-DQA1, HRAS, HSD17B2, IFI44L, IFNAR2, IFNGR1, IGFBP3, IGSF9B, IL12A, IRF5, IRF8, ISG15, ITGAM, JAK1, KLF4, KRAS, LGALS9, MAPK1, MAPK12, MAPK13, MAPK14, MAPK3, MAPK7, MAPK8, MAPK9, MED1, MED9, MX2, MXD1, MYC, MYO9B, NFATC2, NFKB1, NFKB2, NINJ1, NOD2, NRIP1, OAS1, OAS2, OAS3, PIK3C2A, PIK3C2B, PIK3C3, PIK3CA, PIK3CB, PIK3CD, PIK3CG, PIK3R1, PIK3R2, PIK3R3, PIK3R5, PLCB1, PLCB2, PLCB3, PLCD1, PLCD4, PLCE1, PLCG1, PPARD, PRDM1, PRKCA, PRKCB, PRKCD, PRKCE, PRKCH, PRKCQ, PTGER4, RASGRP1, RELB, RSAD2, RXRA, RXRB, S100A4, S100A6, SATB1, SLC37A2, SP1, SP3, STAT1, STAT2, STEAP4, STS, SULT1C2, TIMP2, TLR2, TNFAIP3, TPM1, TRAK1, TYK2, ZNF257

Column: pnas.2018457118.sd05.xlsx-Tabelle1-Unnamed_4
Genes (13): ATP2B1, CDKN1B, CDKN2D, G6PD, ISG15, JAK1, KLF4, MAPK7, NFKB1, PIK3CD, RASGRP1, S100A6, TNFAIP3

Column: pnas.2018457118.sd05.xlsx-Tabelle1-Unnamed_5
Genes (126): ABCD1, ADRB2, AKT1, AKT2, AKT3, ALOX5, ATP2B1, BCL6, CASP5, CCL2, CCNC, CD14, CD40, CDC34, CDK2, CDKAL1, CDKN1A, CDKN1B, CDKN2A, CDKN2C, CDKN2D, CLEC16A, CLMN, CLPTM1L, CXCL8, CYP3A5, EPHB4, ETS1, FGF23, G6PD, HIF1A, HRAS, HSD17B2, ID1, IFI44L, IFNAR2, IFNGR1, IFNGR2, IRF5, IRF8, ISG15, ITGAM, JAK1, KLF4, KRAS, LGALS9, LPGAT1, LRRC25, MAPK1, MAPK12, MAPK13, MAPK14, MAPK3, MAPK7, MAPK8, MAPK9, MED1, MED9, MX2, MXD1, MYC, MYO9B, NFKB1, NFKB2, NINJ1, NOD2, NRIP1, OAS1, OAS2, OAS3, PIK3C2A, PIK3C2B, PIK3C3, PIK3CA, PIK3CB, PIK3CD, PIK3CG, PIK3R1, PIK3R3, PIK3R5, PLCB1, PLCB2, PLCB3, PLCD1, PLCD4, PLCE1, PLCG1, PLCG2, PNOC, PPARD, PRDM1, PRKCA, PRKCB, PRKCD, PRKCE, PRKCH, PTGER4, RELB, RSAD2, RXRA, RXRB, S100A4, S100A6, S100A8, SATB1, SEMA3B, SLC2A4, SLC37A2, SLC8A1, SP1, SP3, STAT1, STAT2, STEAP4, STS, THBD, TIMP2, TLR2, TLR4, TLR8, TNFAIP3, TPM1, TRAK1, TREM1, TYK2, VDR

Column: pnas.2018457118.sd05.xlsx-Tabelle1-Unnamed_6
Genes (10): CD14, ISG15, JAK1, OAS1, PIK3R1, PRDM1, PTGER4, RSAD2, S100A8, TNFAIP3

Column: pnas.2018457118.sd05.xlsx-Tabelle1-Unnamed_7
Genes (122): ABCB1, ABCD1, ADRB2, AKT1, AKT2, AKT3, ALOX5, ATP2B1, BCL6, BTLA, CALB1, CCNC, CCND1, CD200, CD40, CD9, CDC34, CDK2, CDKAL1, CDKN1A, CDKN1B, CDKN2A, CDKN2D, CLEC16A, CLMN, CLPTM1L, CYP3A5, EPHB4, ETS1, FGF23, G6PD, GADD45A, HIF1A, HRAS, HSD17B2, IFI44L, IFNAR2, IFNGR1, IFNGR2, IL12A, IL6, IRF4, IRF5, IRF8, ISG15, ITGAM, JAK1, KLF4, KRAS, LGALS9, MAPK1, MAPK12, MAPK13, MAPK14, MAPK3, MAPK7, MAPK8, MAPK9, MED1, MED9, MX2, MXD1, MYC, MYO9B, NFKB1, NFKB2, NINJ1, NOD2, NRIP1, OAS1, OAS2, OAS3, PIK3C2A, PIK3C2B, PIK3C3, PIK3CA, PIK3CB, PIK3CD, PIK3CG, PIK3R1, PIK3R3, PIK3R5, PLCB2, PLCB3, PLCD1, PLCD4, PLCE1, PLCG1, PLCG2, PNOC, PPARD, PRDM1, PRKCA, PRKCB, PRKCD, PRKCE, PRKCH, RASGRP1, RELB, RXRA, RXRB, S100A4, S100A6, SATB1, SLC2A4, SLC37A2, SLC8A1, SP1, SP3, STAT1, STAT2, STEAP4, STS, SULT1C2, TIMP2, TLR2, TNFAIP3, TPM1, TRAK1, TYK2, VDR, ZNF257

Column: pnas.2018457118.sd05.xlsx-Tabelle1-Unnamed_8
Genes (14): CDKN1A, CDKN1B, CLEC16A, CLPTM1L, GADD45A, IFI44L, IFNGR2, KLF4, MX2, OAS3, PIK3CD, PRKCD, RELB, SULT1C2

Column: pnas.2018457118.sd06.xlsx-Tabelle1-Unnamed_1
Genes (99): ABCE1, ADAR, AGER, APP, ATG12, ATG5, CASP10, CASP8, CHUK, CREBBP, CYLD, DHX58, EP300, FADD, GBP2, HERC5, HLA-B, HMGB1, IFI27, IFI35, IFI6, IFIH1, IFIT1, IFIT2, IFITM1, IFITM2, IFITM3, IKBKB, IKBKE, IKBKG, IP6K2, IRF1, IRF2, IRF3, IRF5, IRF7, IRF8, IRF9, ISG15, ISG20, ITCH, JAK1, MAP3K1, MAVS, MX1, MX2, NFKB1, NFKB2, NFKBIA, NFKBIB, NKIRAS1, NKIRAS2, NLRC5, NLRX1, OAS1, OAS2, OAS3, OASL, OTUD5, PCBP2, PIN1, PSMB8, PTPN1, PTPN11, PTPN6, RELA, RIGI, RIPK1, RNASEL, RNF125, RNF135, RNF216, RPS27A, RSAD2, SAMHD1, SIKE1, SOCS1, SOCS3, STAT1, STAT2, TANK, TAX1BP1, TNFAIP3, TRAF2, TRAF3, TRAF6, TRIM25, TYK2, UBA52, UBA7, UBB, UBC, UBE2D1, UBE2D2, UBE2D3, UBE2K, UBE2L6, USP18, XAF1

Column: pnas.2018457118.sd06.xlsx-Tabelle1-Unnamed_3
Genes (99): ABCE1, ADAR, AGER, APP, ATG12, ATG5, CASP10, CASP8, CHUK, CREBBP, CYLD, DHX58, EP300, FADD, GBP2, HERC5, HLA-B, HMGB1, IFI35, IFI6, IFIH1, IFIT1, IFIT2, IFITM1, IFITM2, IFITM3, IKBKB, IKBKE, IKBKG, IP6K2, IRF1, IRF2, IRF3, IRF5, IRF7, IRF8, IRF9, ISG15, ISG20, ITCH, JAK1, MAP3K1, MAVS, MX1, MX2, NFKB1, NFKB2, NFKBIA, NFKBIB, NKIRAS1, NKIRAS2, NLRC5, NLRX1, OAS1, OAS2, OAS3, OASL, OTUD5, PCBP2, PIN1, PSMB8, PTPN1, PTPN11, PTPN6, RELA, RIGI, RIPK1, RNASEL, RNF125, RNF135, RNF216, RPS27A, RSAD2, S100B, SAMHD1, SIKE1, SOCS1, SOCS3, STAT1, STAT2, TANK, TAX1BP1, TNFAIP3, TRAF2, TRAF3, TRAF6, TRIM25, TYK2, UBA52, UBA7, UBB, UBC, UBE2D1, UBE2D2, UBE2D3, UBE2K, UBE2L6, USP18, XAF1

Column: pnas.2018457118.sd06.xlsx-Tabelle1-Unnamed_4
Genes (10): IFIH1, IFITM3, IRF7, ISG15, JAK1, NFKB1, PTPN1, RNF125, TNFAIP3, UBE2L6

Column: pnas.2018457118.sd06.xlsx-Tabelle1-Unnamed_5
Genes (96): ABCE1, ADAR, AGER, APP, ATG12, ATG5, CASP10, CASP8, CHUK, CREBBP, CYLD, DHX58, EP300, FADD, GBP2, HERC5, HLA-B, HMGB1, IFI35, IFI6, IFIH1, IFIT1, IFIT2, IFIT3, IFITM1, IFITM2, IFITM3, IKBKB, IKBKE, IKBKG, IP6K2, IRF1, IRF2, IRF3, IRF5, IRF7, IRF8, IRF9, ISG15, ISG20, ITCH, JAK1, MAP3K1, MAVS, MX1, MX2, NFKB1, NFKB2, NFKBIA, NFKBIB, NKIRAS1, NKIRAS2, NLRC5, NLRX1, OAS1, OAS2, OAS3, OASL, OTUD5, PCBP2, PIN1, PSMB8, PTPN1, PTPN11, PTPN6, RELA, RIPK1, RNASEL, RNF125, RNF135, RNF216, RPS27A, RSAD2, SAMHD1, SIKE1, SOCS3, STAT1, STAT2, TANK, TAX1BP1, TNFAIP3, TRAF3, TRAF6, TRIM25, TYK2, UBA52, UBA7, UBB, UBC, UBE2D1, UBE2D2, UBE2D3, UBE2K, UBE2L6, USP18, XAF1

Column: pnas.2018457118.sd06.xlsx-Tabelle1-Unnamed_6
Genes (15): IFI35, IFI6, IFIT2, IFIT3, IFITM1, IFITM2, IFITM3, ISG15, JAK1, MX1, OAS1, OASL, RSAD2, TNFAIP3, USP18

Column: pnas.2018457118.sd06.xlsx-Tabelle1-Unnamed_7
Genes (96): ABCE1, ADAR, AGER, APP, ATG12, ATG5, CASP10, CASP8, CHUK, CREBBP, CYLD, DHX58, EP300, FADD, GBP2, HLA-B, HMGB1, IFI27, IFI35, IFIH1, IFIT1, IFIT2, IFITM1, IFITM2, IFITM3, IKBKB, IKBKE, IKBKG, IP6K2, IRF1, IRF2, IRF3, IRF4, IRF5, IRF7, IRF8, IRF9, ISG15, ISG20, ITCH, JAK1, MAP3K1, MAVS, MX1, MX2, NFKB1, NFKB2, NFKBIA, NFKBIB, NKIRAS1, NKIRAS2, NLRC5, NLRX1, OAS1, OAS2, OAS3, OASL, OTUD5, PCBP2, PIN1, PSMB8, PTPN1, PTPN11, PTPN6, RELA, RIPK1, RNASEL, RNF125, RNF135, RNF216, RPS27A, SAMHD1, SIKE1, SOCS1, SOCS3, STAT1, STAT2, TANK, TAX1BP1, TNFAIP3, TRAF2, TRAF3, TRAF6, TRIM25, TYK2, UBA52, UBA7, UBB, UBC, UBE2D1, UBE2D2, UBE2D3, UBE2K, UBE2L6, USP18, XAF1

Column: pnas.2018457118.sd06.xlsx-Tabelle1-Unnamed_8
Genes (8): AGER, IFITM1, IFITM3, MX2, NFKBIA, OAS3, OASL, UBE2D1
